Gene lists read by software from the paper's tables and supplementary files (Rummagene). Names were converted to human gene symbols, whatever the organism studied; row order is not kept.

Genes (73): TRRAP, SFTPD, CPA1, IL1R1, ALCAM, KLK6, RETN, CCL15, MEPE, COL1A1, IL1R2, EPHB4, TIMP4, CTSZ, CCL16, AXL, IGFBP1, PI3, ANPEP, CDH5, MMP9, TFPI, FAS, TNFSF13B, CPB1, TNFRSF10C, TREML2, IL6R, GDF15, CASP3, TNFRSF11B, SELE, DLK1, PCSK9, IGFBP7, CXCL16, CTSD, CHI3L1, PON3, IL17RA, SCGB3A2, EGFR, CNTN1, MMP2, CSTB, SPP1, TFF3, AZU1, TNFRSF14, PECAM1, MMP3, HSPG2, CHIT1, MB, PGLYRP1, FABP4, TNFRSF1B, ICAM2, CD93, CCL24, CCL2, PRTN3, GRN, SPON1, MPO, GP6, ITGB2, RARRES2, TNFRSF1A, LTBR, SELP, CD163, PLAUR
Column: 12872_2021_1914_MOESM1_ESM.docx-0-Component_Matrixa
Caption: individual protein on the three extracted PCs after rotation are shown in Additional file **1**  Additional file 1. Supplementary Table 1.Component matrix showing the three principal components that were extracted from the PCA of the 92 protein proteomics and their makeup of the individual proteins listed according to their factor loadings scores (AKA component loadings). For ease of reading, factor loading scores below 0.3 have been censored

Paper: PMC7949246
